Paper: PMC10801856
Source: Rummagene, which extracts columns of genes from supplementary tables. Genes are given as human symbols even where the study used another organism, and not in the table's order.

Column: pnas.2308114120.sapp.pdf-0-Genes
Genes (67): AK5, BPNT2, C12orf75, C1orf21, CAMKK1, CCDC117, CD1C, CD36, CD38, CHSY1, CLEC10A, CXCR4, CXorf65, CYB561, DDIT4, DHRS13, DTYMK, DUSP1, EPHX2, ERLIN1, FKBP4, FKBP5, GHRL, GNG2, GPCPD1, GZMB, HSPH1, ID3, IL13RA1, IL1B, IL6ST, LLGL2, MED23, MEGF6, MKNK2, MPPE1, MS4A3, NPEPL1, NR1D1, NR1D2, NSUN3, NUDT5, ODF2, PARP2, PDIA5, PDK1, PER1, PGPEP1, POLH, PRRG4, RBM3, REM2, S1PR5, SAMD3, SERTAD1, SH2D1B, SLC39A11, SLPI, STIP1, SYT11, SYTL2, TCN1, TIAM2, TLR2, TP53BP1, ZNF276, ZNF438

Column: pnas.2308114120.sapp.pdf-0-Genes_1
Genes (67): ABCB1, ABI2, ADAT2, AMD1, AVIL, BACH1, CAPN7, CASP4, CBX5, CD82, CDC42EP2, CDK11B, CHN2, CIAPIN1, CLEC4E, DYNLL1, ERP27, FBP1, FGFBP2, FOSL2, FUS, GASK1B, GNL1, GOLPH3L, HMGCS1, HSBP1L1, HSPA8, HSPD1, HUWE1, ICAM1, IRS2, ITGA6, KPNA6, MAPK8, MGST1, NDFIP1, NELL2, NUCKS1, OSBP, PARD6A, PHF21A, PPP2R2B, PRR14, RELA, RNF144B, RTL8C, SDF2, SESN2, SFXN2, SH2D2A, SMAP2, STAU2, STEAP4, STMN3, SUGT1, TBX21, TIGIT, TIMELESS, TMEM131L, TMEM79, TRA2A, TRIM8, TTLL4, TXNL4B, UBE2B, ZNF101, ZNF397
